Source: Rummagene, which extracts columns of genes from supplementary tables. Genes are given as human symbols even where the study used another organism, and not in the table's order.

Genes (6): CCL3, CCL4, CXCL1, CXCL2, CXCL8, IL2
Column: 12903_2023_Article_3561.nxml--Cytokines
Caption: of white spot lesions in patients after invisible orthodontic treatment (P < 0.05) (Table **4**)  Binary logistic regression analysis resultslowerCXCL8CCL3CCL4IL-1βIL-2

Paper: PMC10641999
